Gene lists read by software from the paper's tables and supplementary files (Rummagene). Names were converted to human gene symbols, whatever the organism studied; row order is not kept.

Genes (15): FAU, HTR1E, RPS16, RPS17, RPS18, RPS19, RPS20, RPS21, RPS23, RPS24, RPS25, RPS26, RPS27, RPS28, RPS29
Column: 12887_2025_6242_MOESM1_ESM.docx-1-ID_Gender_Etiology_of_hearing_loss_Side_Array_type_Age_in_IFT_years1_type

Paper: PMC12514828
